Paper: PMC2949660
Source: Rummagene, which extracts columns of genes from supplementary tables. Genes are given as human symbols even where the study used another organism, and not in the table's order.

Column: bcr2632-S4.xlsx-Ark1-Unnamed_2
Caption: genes or other genes in their vicinity at P = 0.05 [see Additional file **4**]  Additional file 4eQTL. Expression quantitative trait loci (eQTL) analysis of single nucleotide polymorphism (SNPs) affecting the expression of uridine 5'-diphospho-glucuronosyltransferase (UGT) genes in cis  Click here for file
Genes (9): SMR3A FDCSP UGT2B28 UGT2B15 UGT2B11 UGT2B17 UGT2B10 CSN1S1 UGT2B7

Column: bcr2632-S4.xlsx-Ark1-Unnamed_5
Genes (6): UGT2B28 UGT2B10 UGT2B7 UGT2B4 UGT2A1 UGT2B15

Column: bcr2632-S3.xlsx-MD_20-Unnamed_1
Caption: 50 years or older, 49 probes were significantly down-regulated in breasts with MD of **3**  Additional file 3Healthy SAM MD stratified. Significance analysis of microarrays (SAM) for genes differentially expressed according to mammographic density (MD) stratified on age and use of hormone therapy  Click here for file
Genes (6): UGT2B10 UGT2B11 UGT2B17 UGT2B28 UGT2B7 ESR1

Column: bcr2632-S3.xlsx-age_50-Unnamed_1
Genes (16): UGT2B7 LTBP2 UGT2B11 PLXNB1 MXD4 RTN4RL1 SLC12A2 GCA DEFA1 NAAA B3GAT1 EEF1D SLC14A1 UGT2B28 UGT2B10 CCDC186

Column: bcr2632-S3.xlsx-HT_now-Unnamed_1
Genes (6): UGT2B28 TFF3 UGT2B7 UGT2B11 MUCL1 PIP

Column: bcr2632-S1.xlsx-SAM_Output-Unnamed_3
Caption: according to MD, with reduced expression associated with higher MD (FDR < 25%; Table **1**)  Additional file 1Healthy SAM MD. Significance analysis of microarrays (SAM) for genes differentially expressed according to mammographic density (MD)  Click here for file
Genes (35): PPM1F CHST8 RAP1GAP LRRC2 RBL1 ZNF552 SLC51A H2AC7 NPY1R LMOD1 PLCB2 SLC45A4 UGT2B17 BTN3A3 BTN3A1 UGT2B7 PIK3R5 UGT2B10 CITED1 GFRA1 NFE2L1 UGT2B11 RBM22 CD86 SLC14A1 PPP6R1 ATG7 UGT2B28 H2AJ CABP7 H2AC20 VPS18 ESR1 EEF1A2 KRT8

Column: bcr2632.nxml--Gene_symbol
Caption: probes were differentially expressed according to MD in cancer samples (FDR < 25%; Table **3**)  Genes differentially expressed according to mammographic density in cancer samples730402TNNAGLTMEM16AEDN2EPPK1F2RL2MRNAHRASLS2
Genes (15): H2AJ CD86 CABP7 UGT2B11 NPY1R PIK3R5 LRRC2 UGT2B10 ESR1 PPP6R1 VPS18 ATG7 LMOD1 RBL1 UGT2B7

Column: bcr2632.nxml--Gene_name
Genes (7): TNN F2RL2 PLAAT2 AGL EDN2 EPPK1 ANO1
